Paper: PMC5600399 (part 1 of 2)
Gene lists read by software from the paper's tables and supplementary files (Rummagene). Names were converted to human gene symbols, whatever the organism studied; row order is not kept.

Column: pbio.2002887.s016.xlsx-Sup-table_4-GeneSymbol
Caption: the commonly used housekeeping genes (e.g., GAPDH and ACTB) were in this last group (**S4 Table**)  Ubiquitously and highly active TSSs above 300TPM.This table lists all TSSs are highly active (>300TPM) in all samples. Many of them show high cross-sample variance.(XLSX)  Click here for additional data file
Genes (63): MT-CO2, RPL39, RACK1, RPS15A, ENO1, RPSA, CIRBP, RPLP1, RPS25, PPIA, RPS3, RPL8, RPL12, EEF1A1, RPS8, HSPA8, RPL4, RPS24, RPS27A, RPL35, RPL37A, YBX1, RPS20, RPL9, RPL10A, MT-CO3, RPL24, RPL37, RPL5, HSP90AA1, RPS13, GAPDH, ACTB, RPL27, RPS7, FTH1, RPL22, RPL32, RPS23, RPS28, RPL23A, MT-ND5, SLC25A6, NPM1, EEF1B2, MT-ND4L, NME2, RPS29, EIF4A2, RPLP2, RPS6, RPS10, UBA52, TPT1, RPS12, RPL27A, RPL7, MT-ATP8, RPS3A, RPL14, EEF2, RPS27, RPL23

Column: pbio.2002887.s022.xlsx-For_Figure3_and_FigureS4C-Gene_symbol
Caption: of 2.0 = 100 hours. Numerical values for this plot can be found in **S1 Data**  This is a numerical values table for graphs shown in the main and supplementary figures.(XLSX)  Click here for additional data file
Genes (14): MYC, GKN1, LDB3, TNNT3, NANOG, EOMES, GRIA4, GFAP, ALB, SPP2, F2, PLP1, MYH7B, TNMD

Column: pbio.2002887.s022.xlsx-For_Figure4_and_FIgureS6-gene
Genes (32): VTA1, API5, CRK, SAP18, GAPDH, H3-5, SNX4, ARFIP1, EIF3K, RPL7, SMIM15, TRAPPC2, MRTFB, GOSR1, PSMC6, VAPA, FBXW2, MED30, COG2, AP1G1, IK, NAA20, EIF3I, POLDIP3, RALGAPB, MED21, COPS4, PPP1R3E, ZMAT2, DERL2, ACTB, CCNDBP1

Column: pbio.2002887.s021.xlsx-Sup-table9-Venn-embryos-top50-Unnamed_6
Caption: for other tissues or with the housekeeping gene group (0 for all) (Fig 5B, **S9 Table**)  Count tables for the Venn diagrams.This table has three separate tables, containing data for top 50, top 100 and all enriched motifs comparisons, respectively. Only the Venn diagram for top 50 motifs comparison is shown in Fig 5B.(XLSX)  Click here for additional data file
Genes (144): SP2, ELK4, POU2F1, ESX1, FOXA1, MEF2C, MEOX1, HOXB2, RHOXF1, POU1F1, CDX1, SP1, HOXC12, FOXD2, NKX6-1, VENTX, GBX2, SRY, LMX1A, GSC, ETV2, POU2F2, MAFK, EMX2, EMX1, POU6F1, BARX1, HNF1B, TBP, POU4F1, PHOX2A, HOXD13, MEOX2, FLI1, LHX6, ATF7, OTX2, POU3F1, YY2, PRDM1, BATF3, ALX3, PAX3, GSX2, EVX1, SPIB, RAX2, POU6F2, ISX, SP8, FEV, ETS1, THAP1, GATA2, POU3F3, DLX6, ETV4, ELF1, FOXI1, FOXC2, CUX2, ELF3, MAFF, ELF4, TEAD3, KLF5, POU4F3, RAX, PITX3, VAX2, POU4F2, EGR1, VAX1, MEF2D, UNCX, FOXC1, HOXB3, LHX2, MEF2B, RREB1, HMBOX1, MNX1, HOXC10, SPI1, ELK3, FOXD1, IRF1, BSX, LHX9, PAX7, SP4, YY1, LBX2, ESRRB, GATA3, SP3, ELK1, POU3F4, VSX1, ETV6, CUX1, SHOX, E2F6, ELF5, EN2, FOXO4, FOXB1, NFIL3, HOXD11, KLF16, GBX1, HOXA2, KLF14, HNF1A, ONECUT3, PDX1, NR4A2, ONECUT2, HNF4G, HOXA10, PROP1, TBX20, LMX1B, GSC2, SOX8, POU3F2, GATA5, ERG, E2F4, NFATC2, NKX6-2, EVX2, DUX4, ERF, ZNF263, MSX1, EHF, GSX1, OTX1, POU5F1B, HLTF, MEF2A, NRL, HOXC11

Column: pbio.2002887.s021.xlsx-Sup-table9-Venn-cells-top50-Unnamed_5
Genes (118): FOXB1, TEAD4, EGR1, TEAD1, POU4F3, JDP2, VAX2, SOX4, POU4F1, TBP, FOXO4, HNF1B, PROP1, POU3F2, FOXI1, PRDM1, POU3F3, EHF, SPIB, POU4F2, FOXD1, MAFF, FOXF2, SOX21, ELF1, KLF5, SOX8, CEBPB, ETV2, STAT3, E2F4, YY2, FOS, ELK3, FOXL1, E2F6, FLI1, RORA, JUNB, FOXD2, SPI1, POU6F1, ZNF263, NR4A2, HNF4G, HLF, MEF2B, ISL2, ERF, POU5F1B, SP8, KLF16, NFATC2, YY1, FOXC2, ETS1, PAX3, CEBPG, POU1F1, FOXC1, MEF2A, SPIC, NKX3-2, MEF2C, DBP, SP3, SP2, RREB1, PAX7, CEBPA, SOX10, SRF, MEF2D, BATF3, MEIS1, FOXP2, CEBPE, TEAD3, MAFK, ERG, TBX20, ELF3, THAP1, FOSL2, ATF7, HNF1A, FOXP3, HLTF, SP4, FOXO6, VAX1, ELF5, POU2F1, SP1, FOXA1, POU3F1, ZBTB18, NFATC1, JUND, JUN, NFATC3, ELK1, KLF14, NFAT5, FEV, IRF1, NRL, FOXG1, ETV4, POU3F4, ETV6, ELK4, MEOX2, NFIL3, ELF4, CUX1, FOSL1, CEBPD

Column: pbio.2002887.s021.xlsx-Sup-table9-Venn-buds-top50-Unnamed_5
Genes (90): PPARG, SP3, MEF2A, SP2, HOXA5, HLTF, HOXA10, ELK4, MAFF, ELK1, FOXD2, BATF3, ERG, THAP1, NRL, GSC2, ETS1, CEBPA, TBP, EHF, SPIB, ELK3, FOXB1, GATA5, RREB1, OTX1, POU4F3, HOXD13, ISL2, PRDM1, TCF7L2, ERF, ETV4, ONECUT1, LEF1, SP1, HOXB13, YY2, HOXA13, KLF14, FOXP2, HMBOX1, ELF5, FOXI1, PHOX2A, ONECUT3, GSC, FOXD1, ETV6, FEV, SPI1, FOXP3, STAT3, FOXO4, ATF7, FOXA1, ELF4, GSX1, MSC, ZNF263, KLF16, E2F6, GATA2, NFATC2, ELF3, OTX2, SP8, POU4F1, SOX8, FLI1, ETV2, KLF5, E2F4, PITX3, MEF2D, IRF1, FOXO3, YY1, EGR1, ONECUT2, TBX20, GSX2, POU6F2, NFIL3, NFIA, FOXG1, ELF1, SP4, FOXL1, MEF2B

Column: pbio.2002887.s021.xlsx-Sup-table9-Venn-embryos-top100-Unnamed_6
Genes (190): LMX1A, SP3, PROP1, HOXB2, BSX, ELK4, ESRRB, BARHL2, POU6F2, HOXA13, MAFK, FOXC1, POU1F1, MEF2D, FOXI1, GATA2, POU2F1, GSX1, ONECUT3, HOXC11, HOXC12, ETS1, EN1, PRDM1, JUN, HOXB3, NFAT5, OTX1, POU3F3, ERG, EMX1, VAX1, SPI1, HOXD12, FOXP1, EHF, THAP1, OTX2, PBX1, SP1, MEF2A, NFATC3, EN2, SRF, FOXO6, FOXP3, POU4F2, GATA5, YY2, TBX20, RREB1, NFATC1, FOXC2, GSC2, UNCX, YY1, KLF5, SHOX, PDX1, FOXP2, RAX, CUX2, POU3F4, ETV3, ELK1, MEF2B, FOXL1, MSX2, ELF3, POU3F1, NFIL3, ESX1, FEV, HOXC10, KLF16, HLTF, DLX6, ALX3, MIXL1, JDP2, ZNF263, POU4F3, RAX2, SOX8, ETV2, POU3F2, FOXA1, VAX2, ISL2, BARX1, HNF1A, KLF14, ETV1, TBP, EGR1, SOX9, CUX1, PHOX2A, NOTO, EGR4, SP2, GSX2, GSC, POU2F2, SP8, NRL, ISX, LBX2, GBX1, ONECUT2, NR4A2, LHX6, ZNF740, SOX10, LHX9, SPIB, NFATC2, SRY, HOXD13, NR2C2, HLF, HOXD11, BATF3, TBX5, SOX4, LMX1B, FOXD1, ATF7, E2F4, POU5F1B, HOXA10, HNF1B, VSX1, EVX2, ERF, ETV4, POU6F1, ELF1, LHX2, VSX2, FOXG1, GBX2, NKX6-1, MEOX2, ONECUT1, FOXB1, HOXA2, PRRX1, TEAD4, SP4, EMX2, VENTX, MEOX1, HOXC13, ELK3, HOXB13, PAX7, DBP, FLI1, ELF5, MNX1, SCRT1, PITX3, POU4F1, FOXD2, CDX1, SPIC, E2F6, EGR3, RHOXF1, MEF2C, HNF4G, TEF, TEAD3, MSX1, ETV5, HMBOX1, ELF4, GATA3, LBX1, PAX3, MAFF, ETV6, IRF1, CDX2, EVX1, DUX4, TEAD1, FOXO4, NKX6-2

Column: pbio.2002887.s021.xlsx-Sup-table9-Venn-cells-top100-Unnamed_5
Genes (178): RAX, ELK1, DLX6, MEF2A, EGR3, SRF, TBX5, USF1, YY1, PAX7, CEBPB, SOX4, OLIG1, FOXO3, CUX1, HNF1B, ELK3, GATA5, POU3F4, SP4, ELF3, SP1, PHOX2A, JUN, JDP2, UNCX, FOSL2, TEF, JUND, RAX2, SOX8, POU4F2, FLI1, CEBPE, CDX2, SOX21, POU3F2, ETV4, HOXD13, POU2F2, NFIL3, EGR4, MIXL1, FOXB1, ONECUT2, ONECUT1, CUX2, RUNX1, VAX1, GSX1, SHOX, MEIS3, ZBTB18, HOXA13, GATA2, YY2, POU4F3, FOXG1, POU4F1, SPIB, POU1F1, SP2, ZNF740, ELF1, KLF5, FOXP2, FOXF2, ETV6, HNF4G, ELF5, LMX1A, ELK4, FOXL1, ATF7, ETS1, GSX2, ATF4, LIN54, ZNF263, EGR1, TEAD1, MEOX2, ETV1, KLF14, NFATC3, E2F4, VSX1, ESX1, NKX6-2, ELF4, NFATC1, CEBPD, FOXC2, FOXD2, PBX1, EHF, NR2C2, CEBPG, PITX3, TBP, THAP1, TBX20, MEF2B, TEAD4, FEV, FOXH1, FOXD1, GSC2, POU3F3, POU6F1, FOXP3, MAFG, NFATC2, POU5F1B, RREB1, ERF, GATA3, ETV2, HNF1A, VAX2, PPARG, IRF1, SRY, HMBOX1, JUNB, FOXA1, NFIA, MEIS1, HOXB13, NKX2-3, MAFK, PAX3, KLF16, SP3, TEAD3, ETV5, FOXO6, HOXA10, BATF3, CDX1, SOX10, RORA, ERG, PAX4, FOXI1, PRDM1, FOXP1, DBP, ISL2, MAFF, FOS, SPI1, MEF2D, HLF, NFAT5, NKX3-2, LMX1B, FOXC1, FOXO4, NR4A2, PROP1, POU2F1, IRF7, SP8, HLTF, E2F6, FOSL1, MEIS2, STAT3, SPIC, EMX1, LEF1, ETV3, NFE2, MEF2C, NRL, POU3F1, CEBPA

Column: pbio.2002887.s021.xlsx-Sup-table9-Venn-buds-top100-Unnamed_5
Genes (138): ELF4, GSX2, ELF5, HOXA5, GSC, JUN, FOXB1, FOXA1, ZNF263, KLF14, THAP1, TBX5, DUXA, MEF2D, ELF1, SP8, ONECUT3, MSC, ETV1, LMX1B, TCF7L2, VAX1, FOXD2, MEF2B, PHOX2A, POU6F1, FOXD1, PRDM1, SP3, GSX1, NFATC3, ETV4, NFIA, DBP, NFATC2, POU4F1, PPARG, PROP1, EGR1, HLTF, FOXO4, HOXA10, ONECUT1, SPIC, E2F4, NKX3-2, LEF1, EGR3, EHF, SOX8, BATF3, POU3F4, FLI1, HOXB2, CEBPA, ELF3, SP4, ELK3, SOX10, GATA3, NFAT5, ALX3, LIN54, KLF16, ERF, FOXC2, SP2, NRL, HLF, ETV6, EGR4, POU3F2, RORA, FEV, TBX20, OTX1, TEF, FOXP1, ATF7, ZNF740, ELK4, ETV2, ETV5, MAFK, GSC2, GATA5, ETV3, RREB1, OTX2, ETS1, FOXC1, GATA2, FOXF2, FOXO6, HMBOX1, ONECUT2, CDX2, HNF1B, CDX1, PITX3, MAFF, GRHL1, YY2, FOXG1, HOXB13, FOXP2, ISL2, NKX6-2, FOXO3, ERG, POU4F3, IRF1, HOXD13, SP1, POU6F2, SOX21, HNF1A, MYF6, POU5F1B, NFIL3, FOXI1, E2F6, NR2C2, NFATC1, KLF5, STAT3, FOXL1, ELK1, HOXA13, SPIB, MEF2A, MEOX2, FOXP3, SPI1, TBP, YY1, FOXH1, SOX4

Column: pbio.2002887.s021.xlsx-Sup-table9-Venn-embryos-all-Unnamed_6
Genes (297): VAX2, EGR2, HNF4G, OTX2, STAT1, FEV, NFIX, JUNB, ZNF740, HNF1B, POU3F4, PRRX1, TP53, HESX1, EGR1, SP4, MEF2D, FOXP1, NR2C2, NFIA, USF1, ELF4, LBX1, HSF1, EMX1, GRHL1, NFAT5, CREB1, ATF4, TEAD1, NRF1, NFYB, NKX2-3, ISL2, PRDM1, THAP1, ESR2, NKX6-1, FOXF2, NKX3-2, LHX6, VSX2, EOMES, HSF4, HNF1A, HOXD11, MEIS1, EVX2, GATA5, PKNOX1, ETV2, ETV3, CEBPA, HOXC10, SPIB, ETV1, SPDEF, GMEB2, IRF1, RFX2, SP3, SP1, TCF4, HOXA10, RORA, FOXP3, GBX1, IRF2, POU4F2, ETV6, ALX3, SNAI2, ELK1, DBP, MSC, PKNOX2, FOXC1, DLX6, GATA3, IRF9, CUX2, CEBPD, SP2, LMX1A, TBR1, CDX2, FOSL2, MAFK, HOXA2, POU2F2, TBX21, LHX2, FOXL1, VENTX, GATA2, RFX4, ERG, TBX20, ONECUT2, FOXO6, TGIF2, YY2, FOXD1, NFATC1, SCRT1, MEOX2, ETV4, MEOX1, TBX4, BHLHE22, PDX1, TEF, VSX1, EMX2, SREBF1, SPIC, MZF1, SOX9, TGIF1, ELK3, ISX, NFYA, SOX4, BCL6B, BATF3, RXRG, SREBF2, EVX1, ONECUT1, FOXG1, HLF, HOXC11, FOS, ESX1, ATF7, CEBPB, NKX2-8, GBX2, KLF16, SHOX, ZNF410, HOXB2, MYBL1, ETS1, RFX3, NR3C2, LMX1B, MAFG, ELK4, GSC, POU3F1, SCRT2, HMBOX1, TBX15, POU1F1, POU3F3, POU3F2, RFX5, RARA, E2F4, PBX1, POU4F1, HOXD12, NFATC2, MEIS3, TEAD3, FOXA1, CREB3L1, DUXA, ETV5, HOXC12, LEF1, OLIG2, FOSL1, PITX3, NFIL3, CEBPG, ELF1, TFAP4, OTX1, TCF7L2, NFATC3, MEF2B, PAX4, MYF6, EGR4, FOXO3, NRL, TBX1, MIXL1, SOX21, HOXB3, NFIC, EGR3, DMRT3, OLIG1, FLI1, HOXA13, TBX5, EHF, VAX1, TBX19, XBP1, NR3C1, POU5F1B, E2F2, KLF14, JDP2, ELF3, IRF8, GSX2, MEF2C, RHOXF1, NHLH1, FOXC2, CEBPE, BARX1, RREB1, ZBTB18, FOXP2, CDX1, SRF, FOXB1, SP8, NOTO, KLF5, MEF2A, EN1, GSC2, MAFF, PPARG, POU2F1, FOXH1, LIN54, FOXO4, SOX10, PAX7, ELF5, FOXI1, LBX2, ZNF263, MEIS2, OLIG3, SRY, RUNX1, MGA, NEUROG2, RAX2, ERF, HOXB13, FOXD2, LHX9, BHLHE23, BSX, ONECUT3, POU6F1, HOXD13, NFE2, GSX1, RAX, NR4A2, ESRRB, BARHL2, CUX1, HOXC13, TFCP2, EN2, POU4F3, MSX2, PROP1, CTCF, STAT3, JUN, DUX4, TEAD4, HOXA5, NKX6-2, E2F6, RXRB, HLTF, MSX1, JUND, PHOX2A, MNX1, CREB3, ZNF143, TBX2, HSF2, PAX3, TBP, UNCX, TP63, SOX8, SPI1, IRF7, YY1, POU6F2

Column: pbio.2002887.s021.xlsx-Sup-table9-Venn-cells-all-Unnamed_5
Genes (305): HOXA5, TP53, NKX6-1, YY2, MEIS3, FOXO3, MEF2D, FOXF2, CLOCK, RFX2, TBXT, NKX2-3, GATA3, GSC, LBX2, TFAP4, ZNF263, SOX9, IRF1, SOX8, CREB1, NFATC2, ID4, BSX, SP2, DUXA, ETV6, TP63, FOXO4, NEUROG2, SCRT2, FOXC2, FOXP1, RHOXF1, GATA5, HOXC12, SPI1, ERF, JUND, MIXL1, FEV, ZNF143, ISL2, POU4F1, FOXP3, DLX6, LHX2, ZNF410, ELK3, FOXL1, FOXH1, HOXB3, TBR1, POU2F2, HOXB2, TBX21, XBP1, CDX2, ZNF740, CREB3, OTX2, MEIS1, USF1, PPARG, ZBTB18, FOS, TBX4, MLXIPL, CUX1, MEOX1, FOXA1, POU3F3, NRL, NR2C2, POU3F1, JUNB, GRHL1, PAX7, RARA, POU5F1B, PHOX2A, MEF2A, ZNF354C, SP3, USF2, PKNOX2, TBP, NFATC3, HLF, TCF4, GSX2, CUX2, SPIB, ETV5, MEF2C, FOXD1, PAX3, FOXC1, SHOX, NFAT5, ONECUT1, SP4, EMX1, GSC2, CREB3L1, E2F2, NFIC, ZEB1, GBX1, HMBOX1, SOX10, MSX1, NRF1, HNF4G, CEBPG, GATA2, JUN, SRY, HOXD13, BATF3, SPIC, FOXO6, CEBPD, CEBPE, FLI1, MSX2, POU1F1, LHX9, OLIG1, DBP, ERG, FOXP2, RAX, KLF16, POU2F1, RFX3, IRF7, SMAD3, PAX4, FOSL1, KLF14, POU4F3, MYBL1, EGR1, VSX1, HOXC10, HOXB13, OLIG3, HNF1B, NKX6-2, FOXG1, PDX1, NFIX, PBX1, CTCF, ETS1, TFCP2, STAT1, ESRRB, LIN54, FIGLA, ETV1, TGIF1, MEIS2, HOXA2, CEBPB, SCRT1, MSC, KLF5, JDP2, NOTO, SP8, ELK1, E2F4, TCF7L2, ESR2, HOXC11, NR2F1, ISX, LMX1A, SOX4, LHX6, POU3F2, LBX1, TBX15, OLIG2, FOXI1, E2F6, NHLH1, BARX1, SNAI2, CDX1, GBX2, ESX1, MNX1, SOX21, SREBF2, ELF5, HOXD11, EN2, HOXA13, VAX1, NFIA, EMX2, OTX1, EVX2, ETV3, HOXC13, DMRT3, PKNOX1, MAFG, POU6F2, RREB1, NKX2-8, TEAD1, POU4F2, ONECUT2, NFYB, BCL6B, ATF7, PITX3, NFATC1, SPDEF, HNF1A, ETV4, RAX2, NKX3-2, IRF8, MZF1, TEAD3, YY1, NR3C1, GMEB2, TEAD4, HESX1, RXRG, MEOX2, ELF3, PRRX1, POU6F1, THAP1, SRF, EHF, MEF2B, ONECUT3, EN1, TBX20, POU3F4, EGR3, CEBPA, LMX1B, IRF2, ELK4, EGR4, MGA, RFX5, ETV2, ALX3, TBX2, NFIL3, TBX19, BHLHE23, FOXB1, TGIF2, HOXA10, RXRB, MYF6, RFX4, IRF9, BARHL2, GSX1, HOXD12, TCF3, BHLHE22, RORA, HSF1, VSX2, NR4A2, STAT3, MAFF, VAX2, TEF, SREBF1, PROP1, EOMES, ELF1, RUNX1, FOSL2, FOXD2, TBX5, EVX1, UNCX, PRDM1, MAFK, NFE2, HLTF, HSF2, ELF4, LEF1, SP1, ATF4, VENTX, NR3C2, DUX4, EGR2

Column: pbio.2002887.s021.xlsx-Sup-table9-Venn-buds-all-Unnamed_5
Genes (298): RORA, GBX1, SP4, ELF1, NFE2, LBX2, GSC2, RUNX1, SRY, FOXO3, MAFK, NFIC, NFATC1, KLF14, EN1, DLX6, BHLHE22, PAX3, CDX1, FOXP1, SOX10, TGIF2, ZEB1, RXRG, MEF2B, FOXD1, OTX2, NR3C2, PHOX2A, MSX1, FOXC1, NR2C2, GMEB2, ELK1, LMX1B, EN2, ETV1, CREB1, MEIS2, POU1F1, MEIS1, FOSL1, TCF4, GATA2, IRF1, POU2F1, FOXF2, OLIG1, XBP1, MZF1, HOXC11, RFX4, MGA, HOXA10, JUN, OTX1, ATF7, STAT3, VAX1, IRF8, FOXB1, HOXC12, EMX1, SRF, RFX2, USF1, ELF5, FEV, MIXL1, TEAD4, MSC, POU5F1B, RFX5, TBP, POU3F4, HLTF, E2F4, NHLH1, ONECUT3, GATA3, NFATC2, DUXA, LHX9, HESX1, TBX20, ESX1, PPARG, OLIG2, BSX, FOXC2, HSF2, LHX2, SPIC, ETV2, BARX1, CEBPA, MSX2, NKX6-1, NKX2-3, FIGLA, FOXG1, CREB3L1, SOX4, MEF2D, ONECUT1, TP63, SHOX, ISL2, SP2, TFCP2, GBX2, CREB3, ZNF410, PKNOX1, POU3F3, TBR1, EVX2, TGIF1, GSX2, SPDEF, CEBPE, RAX2, JDP2, EVX1, NEUROG2, SCRT1, PROP1, HOXC10, THAP1, ESR2, ETV5, GSX1, EHF, EOMES, BATF3, PBX1, CDX2, DBP, NRF1, FOXD2, TBX2, POU4F1, HLF, KLF16, E2F6, LEF1, SREBF2, BCL6B, TP53, MEOX2, GSC, PRRX1, STAT1, CUX1, ELF3, SOX21, ZNF143, MAFF, VENTX, EGR1, EGR4, RFX3, RAX, UNCX, HOXA5, LIN54, FOXI1, SOX8, POU2F2, TBX5, TBX19, HOXB13, FOSL2, NFIX, TFAP4, ZNF263, SREBF1, NR3C1, PAX7, VSX1, RARA, HOXA13, POU4F2, MAFG, GATA5, PITX3, FOXA1, TBX4, DUX4, LBX1, FOXO6, LMX1A, MYF6, POU6F1, ALX3, BARHL2, ZNF740, FOXP3, OLIG3, IRF2, NFATC3, SP8, SCRT2, HMBOX1, MEOX1, EMX2, POU4F3, NOTO, CUX2, RHOXF1, RXRB, FOS, JUNB, HOXD12, SPIB, SOX9, TBX15, POU6F2, NFAT5, IRF7, TCF3, PDX1, TEF, CEBPG, IRF9, RREB1, PRDM1, VAX2, BHLHE23, TCF7L2, SP3, HOXA2, HNF1A, LHX6, TEAD3, VSX2, ELF4, DMRT3, HOXC13, CEBPD, ESRRB, EGR3, FOXH1, YY2, MNX1, ELK3, HOXB2, MEF2A, ZBTB18, HSF1, HOXB3, NRL, ETV4, MEF2C, FOXP2, TEAD1, EGR2, HSF4, ETV6, NFIL3, CEBPB, CTCF, NFIA, NKX6-2, ELK4, TBX1, TBXT, FLI1, ETS1, ERG, FOXL1, ERF, HNF1B, JUND, HOXD13, HOXD11, PAX4, NKX2-8, HNF4G, YY1, GRHL1, ETV3, POU3F2, PKNOX2, FOXO4, NR4A2, SNAI2, NKX3-2, KLF5, POU3F1, MEIS3, ID4, TBX21, SP1, ATF4, ISX, ONECUT2, SPI1

Column: pbio.2002887.s018.xlsx-Sup-table_6-chicken_unique_467
Caption: (S5 Table), among which 787 (63%) were shared between the human and the chicken (**S6 Table**)  Housekeeping genes conserved between human and chicken.This table cross-compares housekeeping genes between the human and the chicken. Left column: chicken unique genes. Middle column: genes share between these two species. Right column: human unique genes.(XLSX)  Click here for additional data file
Genes (439): RPS14, CNN3, JPT1, NRDC, CCZ1, SNX27, DIAPH1, SMAD6, LEPROTL1, TPT1, CTR9, MZT1, OGA, DBI, XRN2, TEAD1, MATR3, PRELID1, ILK, PDCL3, PAFAH1B2, SMIM19, KCTD2, SLC12A4, RPLP2, TKT, BNIP3L, KLHDC1, GAPDH, YES1, G3BP2, WDFY1, TOMM70, LAMC1, GOT2, SOD2, SPATS2L, QKI, NIFK, ACTR2, SBF2, RAMAC, NSF, ELP1, HSPA4L, KLHL15, COMMD2, RPS15, RBM22, RASA2, PDIA5, SVBP, SLC25A17, RPL22, PRDX4, ALDH7A1, ZFP36L2, MDH1, CHD2, HNRNPDL, PPIL1, HSPE1, PPP3CB, MKRN1, MT-CO1, HM13, NF1, RAE1, PGAM1, RCAN3, RPL3, ATRX, CDK11B, SERP1, CSNK2A1, ETFDH, TVP23B, ATP6V1B2, GNB4, TXNDC5, CMTM4, ARPC3, VCF1, LCLAT1, NCOA4, SANBR, RWDD4, PTPN2, MT-ND4, YWHAG, RBBP6, RPS17, NDUFB1, RPL37, ATP5MK, GABPA, SH3GL1, KDELR2, OSTF1, TIMM8A, LYPLA1, FAM3C, MED28, RPL27A, COX6A1, RPS25, MTPN, PFDN1, RPS3, HSP90B1, C4orf46, DTD1, RPS3A, RPL7A, EEF1A1, GIGYF2, SLC9A8, MYDGF, NDUFV3, ZCCHC8, HMGB3, RPL9, KPNA4, SPTAN1, CPPED1, STX16, TSPAN6, SFPQ, YWHAZ, NDUFA1, NUP98, EIF4A2, RPS4X, PTPRA, TAX1BP3, H3-3B, CETN2, NAA25, IK, RPS28, CYRIB, GINS3, ARPP19, HMGN1, ARL5B, DDX6, PARG, DDX5, GOT1, RPL36, SLC12A7, PDPK1, RPS15A, OST4, SRSF6, WSB1, SNU13, EHD3, GTF2A2, MOSPD2, RPS12, RALGAPB, YBX1, CNPY3, EIF2S3B, LLPH, RPL13, POGLUT2, CD2AP, LBR, CDC42BPB, SMDT1, RPL17, LRP5, CSDE1, GNG5, NFAT5, CLK4, DNAJC1, SEC22A, MT-CYB, CACYBP, BUD31, ARGLU1, TMEM11, ENO1, OBI1, HSDL2, RPL12, ACTG1, SEPTIN7, BAK1, VPS4B, PKN2, COX5A, KLHL24, BTBD1, VPS41, SNX30, RPS2, EIF4EBP1, PIN4, ERGIC1, NFATC3, MT-ND4L, RAB27A, THOC2, SPCS3, MRPL58, RSL24D1, PNRC1, HDDC2, NUS1, OSTC, PRPF38A, TXN, UBE2D1, OPTN, KGD4, MT-ND6, LTN1, MICU2, MRPL57, RPS16, DUSP7, MT-ND5, MT-CO2, CEP70, TPR, SLX9, SGF29, BRD1, NCMAP, RPS29, UVRAG, UQCRFS1, PPP1R3E, CFAP20, UFM1, CDK7, RPL15, VMP1, TRUB1, PLIN2, TMEM167A, MDH2, PLEKHM2, CACTIN, WDR82, ZNF512, SLC30A7, SDHAF4, PCGF6, TMX3, UBE2G1, SNRPF, CDCA4, EXOC5, DNAJC15, KCTD5, CASTOR2, TCF3, CIRBP, RPLP0, RPSA, MESD, RPL21, RPL29, PSMC1, NPTN, BET1, RNF114, LIN52, NDUFS1, ACO2, ADAM10, GLB1, BTF3L4, RABL6, OGDH, CD47, RAP1B, SPTLC1, TMA16, STX2, THOC1, FMR1, VAMP4, MTRF1, RPLP1, NPM1, EIF4E, CNPPD1, COG5, TXNRD3, YWHAQ, USP15, SUDS3, APP, ADARB1, CDKN1B, RPS27A, FKBP1A, COMMD8, UQCRH, TRMT61B, PPIA, CBR1, DECR2, GABARAPL1, BTG1, BBIP1, CTDSPL2, IQCE, NUP50, SRPRA, PEX3, RNF130, MAP1LC3B, MRPL34, RRBP1, MPHOSPH6, VDAC2, PDCD10, SF3B6, NCKAP1, RPS8, SEPTIN6, ARHGAP1, RAB8B, CSTF3, SCAMP1, AQR, TUBB4B, AP1AR, SRSF5, RPS27, RPS7, PTP4A1, PFN2, NAPG, KLHL7, STK26, ACTR3, LARP4B, TMOD3, CTPS1, PTBP1, SUFU, ELMOD2, MCRIP1, PMM2, CFDP1, SLC25A6, ACTL6A, VPS11, CCT6A, REXO2, CYCS, TRAPPC2, POLD3, NIPAL3, GJA1, RPL23A, DSTN, SLC71A1, FXR1, UBR5, PPP1CB, DYNC1I2, RPL37A, STX12, KMT2E, RLIM, ADRM1, ARRDC3, VPS35, CHMP1B, FNBP1L, DRG1, ERLIN2, RPS10, TSPAN9, ADD1, IFT20, DNAJA4, GLOD4, DNAJB6, RPL5, RPL39, CCND1, MED30, LMAN2, MT-ATP8, U2SURP, IGF2R, STK40, SMIM15, RPS20, RPL7, PABPC1, SNRPE, SPCS2, ST13, STK25, RPL19, GNA13, PDIA3, NEK6, PGD, RPS21, CCDC43, NECAP2, CDK2AP2, RPL23, RBM26, SLC38A10, ABRACL, PDIA4, PSME4, ACTR6, XPO6, FAM13B, NIPSNAP2, GRB2, MAPRE1, TMSB15B, ATXN3, COX17, RPL24, TMEM138, ARL6IP1, CCT2, DYNC1H1, NMRK2, INTS8, ATP1B3, RACK1, GNAI2

Column: pbio.2002887.s018.xlsx-Sup-table_6-787_common
Genes (784): ERLEC1, HNRNPD, UBE2N, POLR2E, VCP, CASC3, PRCC, PRPF8, ERP44, ATP5F1C, ZCRB1, NKAP, EBAG9, PSMD13, VAPB, FASTKD4, C9orf78, MAEA, GBF1, TM9SF4, CMPK1, UCHL3, COX7A2L, TAF9, AP1G1, SRP9, SBDS, SET, RPL27, APIP, ELOC, NDUFB5, EIF5B, PSMA6, ZFAND6, NDUFS4, TBC1D15, MACROH2A1, CUL4B, HAT1, CISD2, RPS6, CIAO2A, CRK, CTCF, DDA1, RPL7L1, BUB3, PAPOLA, SNAP29, TRA2B, PLAA, EEF1B2, AMD1, RARS1, MOB4, PEBP1, SNRPG, PSMD2, DCUN1D5, SDCBP, STUB1, COX7C, PPP6R3, NANS, TMED2, ARL1, HDAC2, DDX3X, DPP7, GID8, IPO8, SLC25A5, GLG1, MKLN1, TIPRL, TRAPPC6B, M6PR, GOSR1, RIOK3, RPN1, TMED10, GNL2, MRTO4, ZC3H15, MRPL50, SELENOT, DDB1, BRD7, WAC, UBE2L3, SNRPC, DERL2, TSLIG3A, AKIRIN2, SPATA2, RABGGTB, PAIP2, FAM199X, USP47, DEGS1, PIAS1, MRPL42, YME1L1, TIMM10, NDUFS7, CCT8, MAGT1, TXNDC17, PTRH2, API5, PABIR1, STT3A, NUDT3, GPI, RBM17, MRPS27, SF3B5, PPP2R2D, MRPL17, ZNF593, XPO1, ASH2L, TAX1BP1, UPF3B, EIF6, MRPS10, ATP5PF, ZNF207, TRA2A, CDC37L1, ARPC1A, SEC62, ATP5IF1, AP1B1, MRPS18A, ATF4, NDUFS6, SDHA, RAB18, SKIC8, RAB21, ABI1, PSMA2, KTN1, MRPL18, NDUFB10, COPS5, SEC22B, CDC42, SEC61B, PRPF4, SNRPB, COMMD5, KCTD20, EMC7, CIAO2B, PPP2CA, ARFIP1, NDUFC2, TOMM20, SCAMP2, NDUFA5, CCDC25, EIF4E2, PREP, DARS1, ENY2, HP1BP3, COPB2, TARDBP, THOC7, NUBP1, TPRG1L, MRPS16, SIRT2, PDCD6, UQCR10, DCTN4, ENSA, METAP2, TMEM9B, RPF2, SUMO1, GHITM, NDUFS5, NAA50, ERH, CNOT7, DNAJC3, CELF1, ATP6V1G1, PSMA1, EIF3B, TXNL1, LARP1, GTF2A1, EIF5, PFDN4, RPL35A, MRPL28, STMP1, RFC1, ZMAT2, DESI1, UBB, PDHX, MRPL15, RPS13, GPR107, SNRPD3, BCCIP, PSMD3, SSU72, PHB1, VTA1, SDE2, OGT, PAIP1, MARCHF6, DCTN5, PCMT1, LRRC28, SRSF1, PRKAA1, FBXO7, RPL11, NFU1, WDR45B, ACAD9, ATP5MF, CCNH, SEC11A, HSPA5, WDR26, GLYR1, RBM33, DNAJC2, MTDH, TCP1, PPA2, MRPS17, MRPL32, COA5, NDUFAF2, PPID, CHCHD2, NAA20, RSRC2, TMEM87A, MAPKAPK2, RPL4, COXFA4, MMADHC, LAMTOR2, CRNKL1, AARS1, ATP6V0C, AGFG1, HINT1, ABCE1, BCAS2, RPL35, LAMTOR1, CLINT1, PSMD12, MRPS18C, HNRNPA0, ALG5, PIGP, NDUFB6, SNX13, NDUFB4, PTPA, PDCD6IP, YY1, GNB1, PRKAR1A, LSM5, ERGIC3, CCAR1, NDUFA10, USP10, YIPF6, RCN2, TMEM50A, DNAJC8, HNRNPA2B1, PGRMC2, ARF6, LYRM4, LUC7L2, KICS2, MRPL51, PITPNB, RAN, HYOU1, CANX, NUB1, GSPT1, FUBP1, TMEM258, RPL10A, PHF20L1, APOOL, SF3B4, CUL2, VPS29, EIF4H, ZFAND3, PSMA4, CWC15, AK2, SRSF11, MRPL14, TAF8, MAP2K1, SLIRP, HNRNPM, PSMB2, VPS26A, PRPF6, SMARCE1, EIF3J, RDX, RWDD1, NDFIP1, MRPS2, DNAJA2, PI4KA, GORASP1, HERPUD2, LAMP2, MRPS31, GCLM, RPS24, NUDT21, EIF3E, RAB14, INTS10, DCTN6, TOP1, SSR1, DPH5, SSR2, EIF4A3, SRSF10, RPAP3, FBXW2, YIPF5, RBM5, COPS4, EIF2B3, CNOT4, CUX1, SUPT5H, PMPCB, UBE2J2, FH, MKKS, SPCS1, UBA52, ATP6V1D, WBP4, RAB11B, TMED5, EEF2, MICOS13, MRPL3, IFNGR1, GOLGA7, MRPL13, SMAP1, MEAF6, CPSF6, TPI1, OLA1, ILF2, HNRNPH1, ABHD13, DCTN3, SNW1, DHX15, AP2M1, KRR1, UQCRB, SGTA, NOAZFP, HADH, CRIPT, CAPRIN1, CDC5L, AP2A2, NUCKS1, RPL34, SEC24A, MIF, GLRX5, SPG21, PNISR, RALBP1, SNF8, ATP6V1E1, TEF, PAFAH1B1, TIMM44, ARF5, DGCR2, DAD1, LIG3, TSN, UBE2A, TRPC4AP, SCYL2, MRPL43, ANAPC16, SAP18, COMMD3, PEPD, GOLM2, NSA2, COPS3, VPS72, LMBRD1, ACOT13, EXOC7, CSNK1A1, EIF3L, LETM1, FAM32A, UBE2G2, TARS1, G3BP1, CCDC59, SAR1A, COPS2, LMO4, TMEM131, LEMD2, YRDC, EIF3K, HNRNPR, MRPS25, FAM168B, BLMH, UBL7, POMP, UBE2D2, MRPS7, ADH5, CNOT9, FBXO3, LRPPRC, NAP1L4, SUPT4H1, ROMO1, GTF2H5, NDUFA2, EXT2, MARCHF5, OAZ1, EIF1, FARSB, NDUFA9, YWHAE, HADHA, PTPN11, RPL32, SKP1, DDX1, JUND, PDHB, URM1, SLC39A1, ACP1, ATP5PD, RBM19, EIF1B, NUDC, CYB5B, SDF4, MRPL21, IARS1, SUMO3, LMAN1, TOLLIP, ZFAND5, POLDIP3, SAMD4B, SNAP23, PSMC3, RBX1, DHX36, ATP5MJ, TBCA, TBC1D23, CDC50A, EIF3H, SF3A3, YWHAB, CNBP, PPM1B, HS2ST1, COG2, IER3IP1, CCNDBP1, IPO7, TXNL4A, RPL31, DDRGK1, CASP3, RPL14, EIF4G2, PSMD4, NACC2, CPSF2, NME2, IMMT, CWC22, RPL8, STT3B, MSL3, SCAF4, NUTF2, SLC25A3, CNOT1, ANKHD1, KIAA1191, MID1IP1, SLC30A5, ACTR1A, AP3S1, WIPI2, SMNDC1, STRAP, ELAVL1, NUDT14, CHURC1, CNOT2, COPB1, SYF2, CHCHD1, GTPBP4, HMOX2, GET1, RPL30, USP5, CDV3, SERBP1, KLHDC2, NOL11, DCAF13, FBXO11, CALCOCO2, YARS1, NDUFB9, ARHGDIA, MRPS35, UQCRC1, RAB5A, HNRNPU, UQCR11, EIF3D, FAM204A, ATP6V0B, ATP5MC3, DPAGT1, MRPL33, NECAP1, RAB10, SRP14, RNF4, PSME3, URI1, KIAA1143, SELENOK, GLRX3, PYURF, UBE2I, ARF1, CHD4, RHOA, VPS25, PEX2, HMBS, CXXC5, PSMD11, UBE2R2, IFRD1, FAM120A, ARCN1, UPF1, HSPA9, GLO1, EIF3I, NCSTN, MRPS5, YTHDC1, NUDCD2, EIF4G1, CHMP4B, MED6, SDHD, GOLT1B, NDUFA12, PSMC2, KPNA1, AP1M1, PRDX1, UQCRQ, SURF4, GET4, ZC3H11A, COPE, UBE2V1, SUGT1, DERL1, POLR2F, HBS1L, NDUFS3, MOSPD1, LUC7L3, DPY30, RAB11A, POLR3K, ATP6V1C1, TCF25, NMT1, PSMC6, HARS1, NSFL1C, VPS35L, RPS19BP1, PCID2, UCHL5, PWP1, DDX42, NDUFV1, PHF5A, FZR1, RTF2, COX7A2, PSMA7, MED7, PRDX3, FBXL5, SF3A1, ZRANB2, MED21, MRPS23, COX4I1, CTNNB1, TMPO, BUD23, RPS23, POLDIP2, MCTS1, CHP1, ARPC2, AKR1A1, SEC61A1, GRPEL1, HERPUD1, STAU2, VMA21, ACTR10, QRICH1, EMC2, YIPF3, CSTB, RAB9A, PSMC5, MFN1, SRSF7, TIA1, MLF2, UTP15, CISD1, BCAP29, KHDRBS1, USP7, NBR1, MRPL48, COQ6, TALDO1, SNX2, PRPF3, GPN3, TIMM13, HNRNPAB, ANP32E, SNX3, ABCF2, COPS8, TOMM22, SLC35B1, PSMB1, TMEM41B, EIF4G3, UQCRC2, SNX12, CARS1, SRPRB, UBFD1, RALA, MAD2L2, RAB2A, SUB1, PIGK, MAPK1, DYNLL2, KARS1, FADD, CMC1, MFAP3, GDI2, SMARCB1, PSME3IP1, SUCLG1, SEC31A, RBM7, SEC61G, PDCD5, AZIN1, PSMD14, CAPZB, EIF2B5, ETFA, IREB2, TRIAP1, EDF1, PHB2, MCU, ATP5PB, MED10, RBM39, NDUFB3, DPM1, NDUFV2, EIF2S1, MRPL1, VBP1, LSM7, TFG, PSMB4, ECI1, VAMP3, PNO1, HSCB, BZW1, AIMP1, CLTC, SSR3, MAN1B1, DDX17, GALNT1, HSBP1, GORASP2, ZNF706, TRAPPC4, CHCHD3, SNX4, TRMT1L, CLTB, FCF1, IL6ST, SEC63, RNF13, UBE2D3, TDRD3, PSMA3, MED31, COPS7A, RAB7A, UBE2K, RAB1A, TOMM6, ATMIN, SRP72, TAF13, TPP2, AUH, MRPL35, MRRF

Column: pbio.2002887.s020.xlsx-Sup-table_8-Aortic-Unnamed_2
Caption: for housekeeping genes are shown in Fig 5A. All enriched motifs are shown in **S8 Table**  Enriched transcription factor binding site (TFBS) motifs in sub-groups of samples.This table contains 11 separate tables, listing TFBS motifs enriched in each of the 11 sub-groups. For each subgroup, AME, a local motif enrichment analysis, was performed using sequences located within -300/+100 base pairs of the TSSs. All enriched TFBS motifs are listed in this table.(XLSX)  Click here for additional data file
Genes (185): POU6F2, MEF2B, FOXB1, MEF2D, HOXA10, NFAT5, TCF7L2, FOXC1, VSX2, EMX2, NFIC, HESX1, PHOX2A, FOSL1, NKX3-2, NOTO, FOXD2, FOXP1, FOXI1, HMBOX1, GSX2, PDX1, GATA5, HOXA2, NKX6-1, FOS, GBX2, MSX1, NFIA, OTX1, NFATC3, OLIG2, POU5F1B, CEBPE, FOXP2, JUND, NFATC1, MIXL1, MEOX1, FOXD1, ONECUT1, SOX21, CEBPA, CDX2, HOXC10, ESRRB, UNCX, VAX2, FOXL1, PROP1, FOXA1, FOXF2, POU1F1, CDX1, LHX9, HLF, TFCP2, MEOX2, IRF7, GATA2, GSC, GSC2, MAFG, ZBTB18, SRY, LMX1B, FOXO3, BARX1, SOX4, HSF2, ALX3, FOXO4, OLIG3, RUNX1, MEIS1, HOXA13, LEF1, POU4F3, MEF2C, FOXP3, POU3F1, FOXG1, FOXC2, SOX8, MNX1, PAX4, IRF8, BHLHE22, GATA3, SHOX, HOXB2, BARHL2, JUNB, HNF1A, HOXC11, ISX, ZNF410, TEAD4, POU2F2, GRHL1, HNF4G, GSX1, STAT3, MSX2, HLTF, RHOXF1, POU3F2, STAT1, CUX1, DUX4, EMX1, EN1, NKX6-2, NFATC2, ONECUT3, LMX1A, ISL2, SOX10, DUXA, IRF1, SRF, SOX9, GBX1, LIN54, HOXB13, PAX7, ESX1, NFE2, HSF1, LBX2, MAFK, POU2F1, NRL, BHLHE23, BSX, PRRX1, VAX1, IRF2, JDP2, HOXD11, POU3F4, RAX2, PITX3, NFIL3, LHX2, NR4A2, TBP, PBX1, TEAD1, EVX1, LBX1, POU4F2, POU3F3, NFIX, ONECUT2, MEIS2, POU6F1, HNF1B, CUX2, SCRT1, FOXH1, MSC, TEAD3, RAX, PRDM1, CEBPB, MEF2A, HOXC13, FOXO6, IRF9, OLIG1, MAFF, DLX6, POU4F1, HOXA5, CEBPD, OTX2, VENTX, HOXB3, RORA, SPIB, VSX1, HOXD13, PAX3, EVX2
